Paper: PMC11035810
Gene lists read by software from the paper's tables and supplementary files (Rummagene). Names were converted to human gene symbols, whatever the organism studied; row order is not kept.

Column: fmicb-15-1378070.nxml-Table_2-Gene
Genes (10): RPL19, AREG, TRPV6, SLC9A3, APOA4, IRF7, REG3G, APOC3, GSTO2, MMP13
